Paper: PMC3368504
Source: Rummagene, which extracts columns of genes from supplementary tables. Genes are given as human symbols even where the study used another organism, and not in the table's order.

Column: ECAM2012-548430.nxml--Genes
Caption: carried out using gene-specific PCR primers. The sequences of PCR primers were listed in **Table 1**  Summary of the sequences of RT-PCR primers, the appropriate annealing temperature used in experiments, and product sizeGAPDHRSTOAT1MRP4ABCG2XDHCPT1OCTN2PPARαSREBP-1PGC-1β
Genes (7): ABCG2 SLC22A5 XDH PPARA GAPDH ABCC4 SLC22A12
